Paper: PMC13813668
Gene lists read by software from the paper's tables and supplementary files (Rummagene). Names were converted to human gene symbols, whatever the organism studied; row order is not kept.

Column: 13045_2026_1844_MOESM1_ESM.docx-0-Marker
Genes (19): B3GAT1, CD27, CD28, CD38, CD4, CD69, CD8A, CTLA4, FAS, HAVCR2, ICOS, IL7R, IRF4, LAG3, PDCD1, SELL, TBX21, TIGIT, TOX
